Paper: PMC4679077
Gene lists read by software from the paper's tables and supplementary files (Rummagene). Names were converted to human gene symbols, whatever the organism studied; row order is not kept.

Column: mmc2.xlsx-Supplementary_Table_2-Unnamed_1
Genes (13): AGO1 AGO2 ATXN1 CELF2 FXR1 HNRNPM HNRNPU LSM11 NOVA1 PAPOLA PTBP2 QKI SRSF1
